Paper: PMC11758179
Source: Rummagene, which extracts columns of genes from supplementary tables. Genes are given as human symbols even where the study used another organism, and not in the table's order.

Column: Table1.docx-0-Gene
Genes (20): MFSD8, ZNF480, TESK2, CD3D, SLC25A13, FAM76A, MSH2, TAF4B, TGIF1, MPIG6B, HLA-DQA1, COL10A1, CTSW, TNFRSF13C, TCF7, ACTB, HLA-E, HLA-DRA, RABL2B, GAPDH

Column: Table3.docx-0-Gene
Genes (18): MPIG6B, TGIF1, HLA-DQA1, ZNF480, TCF7, TNFRSF13C, MSH2, HLA-DRA, TESK2, TAF4B, FAM76A, CTSW, CD3D, RABL2B, MFSD8, SLC25A13, COL10A1, HLA-E

Column: Table4.docx-0-Parameters
Genes (6): MPIG6B, ACTB, TNFRSF13C, HLA-E, RABL2B, ZNF480
